Paper: PMC8434745
Gene lists read by software from the paper's tables and supplementary files (Rummagene). Names were converted to human gene symbols, whatever the organism studied; row order is not kept.

Column: 12711_2021_668_MOESM3_ESM.docx-11-Gene
Caption: For microRNA annotation, nine miRNA-seq datasets (see Additional file **3**)  Additional file 3: Table S1. The publicly available miRNA-seq data used for miRNA annotation. We downloaded publicly available miRNA-seq data to annotate miRNA genes. Table S2. Summary of raw reads from PacBio sequencing. The data summarized the reads counts and length of PacBio sequencing. Table S3. Comparison of the basic statistics of the Saanen_v1 and ARS1 assemblies. The assembly length and continuity were compared between Saanen_v1 and ARS1. Table S4. Comparison of the repeat content of Saanen_v1 with ARS1. The total repeat content of Saanen_v1 was slightly higher than ARS1. The unplaced scaffolds from each assembly were not included for comparison. Table S5. Telomere signals identified in each assembly. Telomeres were found on 27 chromosomes of Saanen_v1 compared with 7, 6 and 5 chromosomes of ARS1, sheep (Oar_rambouillet_v1.0) and cattle (ARS-UCD1.2), respectively. Table S6. Centromere signals identified in each assembly. Saanen_v1 harbors more and longer centromeric repeats per chromosome than the other three assemblies of the reference genome for goat (ARS1), sheep (Oar_rambouillet_v1.0) and cattle (ARS-UCD1.2). Table S7. Structural inconsistencies when comparing Saanen_v1 and ARS1 assemblies. Various categories of structural inconsistencies were compared between Saanen_v1 and ARS1 using the FRC_align tool. Table S8. Mapping ratio of whole-genome sequencing data. Four whole-genome sequencing data of domestic goats were aligned to Saanen_v1 and ARS1 to compare the mapping ratio. Table S9. Mapping ratio of RNA-seq data. Nine RNA-seq datasets were aligned to Saanen_v1 and ARS1 to compare the mapping ratio. Table S10. Mapping ratio of Iso-seq data. Four Iso-seq datasets were aligned to Saanen_v1 and ARS1 to compare the mapping ratio. Table S11. Summary of structural variations in Saanen_v1 as compared with ARS1. The data represented the count and total length of structural variations in Saaenen_v1 as compared with ARS1. Table S13. Blast alignment of previously reported goat Y chromosome amplicons to the Y chromosome assembly included in Saanen_v1. The previously reported goat Y chromosome amplicons could be aligned to our generated Y chromosome assembly, implying the validity of our sequence. Table S15. Information on the large gap regions (> 1 Mb) between two adjacent SNP probes. The data presented seven large gap regions which were not covered by SNP probes
Genes (5): DDX3Y, UTY, SRY, AMELY, ZFY
